Paper: PMC10341978
Gene lists read by software from the paper's tables and supplementary files (Rummagene). Names were converted to human gene symbols, whatever the organism studied; row order is not kept.

Column: ijms-24-10496.pdf-1-Candidate_Gene
Genes (9): AMN1, CHST8, GC, IGSF5, NPFFR2, PAK4, PEPD, SIPA1L3, SLC4A4

Column: ijms-24-10496.pdf-2-Candidate
Genes (10): AFF1, AGMO, CCDC14, CEBPG, CHST8, HSD17B13, KALRN, KLHL8, PEPD, ZDHHC19

Column: ijms-24-10496.pdf-4-Candidate_Gene
Genes (10): AFF1, AGMO, ASCC3, FRMD3, HDAC9, HSD17B13, KLHL8, MACC1, MEOX2, NTRK2

Column: ijms-24-10496.pdf-5-Candidate
Genes (8): AAAS, AFF1, CCDC14, CHST8, HSD17B13, KALRN, KLHL8, PEPD
